Paper: PMC3819505
Gene lists read by software from the paper's tables and supplementary files (Rummagene). Names were converted to human gene symbols, whatever the organism studied; row order is not kept.

Column: pone.0077430.nxml--Unnamed_0
Caption: in the microarray was analyzed by real-time PCR using the BioMark 48.48 Dynamic Arrays (**Table 5**)  Comparison of fold-changes obtained by microarray and by real-time PCRIGFN1NEDD4TNXBPPARGCOL21A1LUMMGPCCL21COL14A1DPTCXCL9COL19A1FSTCEBPAMGST1LEPPTPRFC3TNNT2HMGCS2PLIN1ADIPOQLGALS7RBP4
Genes (20): ACTN3, ADAMTS8, ADIPOQ, AKR1B10, ARRDC2, CIDEC, GADD45G, HLA-DQA1, HMGCS2, HPDL, IGFN1, KLHL34, LEP, LGALS7, MSS51, MYH8, PLIN1, RBP4, RELT, S100B

Column: pone.0077430.nxml--Gene
Genes (24): ADIPOQ, C3, CCL21, CEBPA, COL14A1, COL19A1, COL21A1, CXCL9, DPT, FST, HMGCS2, IGFN1, LEP, LGALS7, LUM, MGP, MGST1, NEDD4, PLIN1, PPARG, PTPRF, RBP4, TNNT2, TNXB

Column: pone.0077430.s008.xlsx-Hoja1-Table_S8_List_of_gene_changes_FDR_0_05_in_UCMD_vs_DMD
Caption: Significant genes in this comparison together with fold changes are listed in **Table S8**  List of gene changes FDR<0.05 in UCMD vs DMD. (XLSX)  Click here for additional data file
Genes (530): A1BG, ABCC12, ACBD7, ACIN1, ACKR1, ACKR5, ACTC1, ACTG1, ACTG2, ACTN4, ACVRL1, ADAMTS7, ADAMTSL2, ADAMTSL3, ADCY4, ADD3, ADH1C, ADIPOQ, ADM, AEBP1, AKAP12, ALDH2, AMN, AMPD1, ANG, ANGPTL4, ANGPTL7, ANK3, ANKRD1, ANKS1B, AOC3, APCDD1, AQP1, ARGLU1, ARHGAP33, ARHGAP36, ARHGAP45, ARHGDIB, ARL17B, ARPC1B, ARRDC4, ASPN, ATOSB, ATP1A3, ATP1B4, ATP9A, BASP1, BHLHE23, BICC1, BNC2, C10orf71, C1QA, C1QB, C1QTNF1, C1R, C20orf141, C21orf58, C3, C5orf58, C8orf58, CA14, CA3, CAB39L, CACNA1C, CACNA2D1, CADM2, CALHM2, CAMK2A, CAP1, CASP3, CAV1, CCDC177, CCDC66, CCDC80, CCL18, CCL21, CCL24, CCL5, CCN1, CCN2, CCN5, CD248, CD74, CD79A, CD81, CD86, CD93, CDKN2A, CDV3, CEACAM19, CEBPA, CELF1, CENPT, CES1, CFD, CHAT, CHRDL1, CHST6, CIDEA, CIDEC, CILP, CIRBP, CISH, CLDN5, CLEC14A, CLIC1, CLU, CMTM3, CNN1, COL12A1, COL18A1, COL4A2, COL5A1, COL5A3, COL6A1, COL6A2, COL8A1, COL9A3, COMP, COX6B2, CPXM2, CRIP1, CRLF1, CRYM, CSF1R, CSRP1, CSRP2, CTSG, CYP2J2, DDAH1, DDN, DGAT2, DNAJB4, DPEP3, DPT, DPYSL4, DUSP1, DUSP8, E2F3, ECE1, ECRG4, EFEMP1, EFR3B, EGR1, EMILIN2, EMP1, EMP3, ENG, ENPP1, EPAS1, EVPL, EVX1, EXTL1, EYA1, F10, F13A1, F7, FAAP20, FAM177A1, FAT3, FBLN1, FBLN2, FBLN5, FBRSL1, FBXL22, FCN1, FLNA, FLNB, FMOD, FNDC1, FOLR2, FOS, FOSB, FRZB, FST, FSTL1, FTO, FXYD4, FXYD6, FYTTD1, GALNT1, GALNT16, GAS1, GBP6, GDF1, GDF10, GIMAP5, GIMAP6, GIMAP7, GLT1D1, GPR179, GPR3, GPR45, GPSM2, GRB14, GUCY1A1, HAPLN2, HBA2, HBB, HBD, HCFC1R1, HCN2, HDGF, HENMT1, HIGD1B, HLA-A, HLA-DMA, HLA-DMB, HLA-DPA1, HLA-DPB1, HLA-DQA1, HLA-DQB1, HLA-DRA, HLA-DRB1, HLA-DRB3, HLA-DRB4, HLA-E, HLA-F, HMBOX1, HMGA2, HMGCS2, HOMER1, HOMER2, HOXC10, HOXC8, HOXC9, HSD11B1, HSPA12B, HSPA4, HYAL4, IAPP, ICAM2, ID3, IFI44L, IFITM1, IFITM2, IFITM3, IGF1, IGFBP6, IGFBP7, IGFN1, IGSF9, IL17RA, ILRUN, IQSEC3, IRAG1, IRX4, ISYNA1, ITGB5, ITM2A, ITPKA, ITPKB, JCAD, JPT1, KCNB1, KCNH3, KCNQ2, KLF6, KLHL31, KLRG2, KRT79, KRTAP1-3, KRTAP19-2, KRTAP2-4, KRTAP4-11, LAMA4, LCP1, LETM1, LGALS12, LGALS7, LILRB3, LIN7B, LKAAEAR1, LMO7, LOXL1, LPL, LRP1, LRRC2, LRRC32, LRRC39, LRRC56, LRRD1, LRRFIP2, LSM14B, LSMEM2, LTBP4, LY6E, LYNX1, MAFB, MAGEA6, MAN2B1, MAOA, MAP6D1, MCAM, MEFV, MEMO1, MEX3D, MFAP4, MFAP5, MGAT1, MGP, MGST1, MIEF1, MLF1, MOCS3, MON1B, MRAP, MRGPRF, MS4A4A, MS4A6A, MSL1, MSS51, MTCH1, MTR, MYADM, MYBPC1, MYH11, MYH3, MYL10, MYL9, MYLK, MYLK3, MYOC, MYOZ2, MYRF, NADK2, NDRG1, NEDD4, NIP7, NKAIN1, NPR1, NR4A3, NTRK3, NUTM2F, OBSCN, OLA1, OLFML3, OLIG1, P4HA1, PAIP2B, PAMR1, PANX1, PCOLCE, PCOLCE2, PCSK5, PDE4DIP, PDGFRL, PDK4, PECAM1, PER1, PEX6, PHGDH, PHOSPHO1, PI16, PITX1, PKD1, PLAC9, PLIN1, PLIN3, PLIN4, PLPP3, PLTP, PLXND1, PMP22, POLR2J2, POT1, POTEE, POTEM, POU2AF2, POU4F1, PPARG, PPDPFL, PPFIA4, PPIB, PPL, PPP1R14A, PPP1R2, PPP1R27, PPP6R1, PRAC2, PRB4, PRCP, PRDM2, PRKAR2B, PROCR, PROM2, PRSS36, PSD, PSD4, PSMB8, PSMB9, PTAFR, PTPN11, PVALB, RAB15, RAB34, RAB9B, RAP1GAP, RARRES2, RASD1, RASIP1, RASSF2, RAVER1, RBAK-RBAKDN, RBM10, RBP4, RBPMS, RGCC, RGS2, RHOQ, RNASE1, RNF222, RNF32, ROBO4, RPA4, RSPO3, RTP2, RUNX1, RYR3, S100A1, S100A2, S100A5, S100B, SBNO2, SCARA5, SCN4B, SCT, SERPINA5, SERPING1, SFTPA2, SH2D3C, SH2D5, SIM1, SIRAL2, SIRT2, SLC1A7, SLC25A6, SLC27A3, SLC8A3, SLC9A4, SMARCA4, SMG5, SMOC2, SMYD2, SNCB, SORBS1, SORL1, SOX6, SPARCL1, SPEN, SPON2, SPP1, SSTR3, STAB1, STMN2, STOM, SVEP1, SYNGR4, TAB2, TACC1, TAF13, TAGLN, TAGLN2, TAL2, TAS1R3, TBC1D10B, TBX1, TBXA2R, TCF15, TCF4, TENM2, TGFB2, TGFBI, TGFBR2, THBS4, TIAM2, TIE1, TIMP2, TIMP3, TIMP4, TINAGL1, TKT, TLCD4, TM4SF1, TMEM176B, TMEM204, TMEM38B, TMEM63B, TMEM95, TMSB4X, TNFAIP6, TNFRSF12A, TNFSF10, TNMD, TNS2, TNXB, TOMM20L, TPM1, TPM3, TPP1, TPSAB1, TPSD1, TTC24, TTC28, TTLL11, TXNIP, UBA7, UBD, VIM, VIT, VPS18, VSIG4, VWF, WASF2, WDR90, WDR97, WFDC3, WSCD2, XIRP2, XKR9, YPEL4, ZFP36, ZIM2, ZMYND11, ZNF2, ZNF497, ZNF556, ZNF593, ZNF713, ZSCAN2

Column: pone.0077430.s002.docx-0-Gene_symbol
Caption: Taqman Gene Expression Assays. List of Taqman Gene Expression Assays used is provided in **Table S2**  List of Gene Expression Taqman Assays. (DOCX)  Click here for additional data file
Genes (26): ADIPOQ, C3, CCL21, CEBPA, COL14A1, COL19A1, COL21A1, CXCL9, DPT, FST, HMGCS2, HPRT1, IGFN1, LEP, LGALS7, LUM, MGP, MGST1, NEDD4, PLIN1, PPARG, PTPRF, RBP4, TBP, TNNT2, TNXB

Column: pone.0077430.s004.xlsx-Hoja1-Table_S4_List_of_gene_changes_FDR_0_05_UCMD_vs_control
Caption: of False Discovery Rate (FDR) < 0.05. A full gene list is provided in **Table S4**  List of gene changes FDR<0.05 UCMD vs control. (XLSX)  Click here for additional data file
Genes (348): ABCA8, ACTG2, ACTN3, ACVR1C, ADAMTS8, ADAMTSL2, ADH1A, ADH1C, ADIPOQ, ADIRF, ADRA2A, AKR1B10, AKR1B15, ANXA1, ANXA8L1, AOC3, APBB1IP, APOE, ARHGAP45, ARL4C, ARRDC2, ASB2, ASPN, ATP2A1, AZGP1, B2M, BCAS1, BGN, C12orf75, C14orf180, C16orf89, C1R, C1S, C1orf21, C3, C4B, C7, CA14, CADM3, CALB2, CALD1, CALML6, CAPN6, CASP4, CASP5, CAV1, CCDC102B, CCDC8, CCDC80, CCL13, CCL14, CCL18, CCL21, CCL5, CCN5, CCND1, CCR5, CD2, CD24, CD36, CD3D, CD52, CD8A, CEBPA, CES1, CFD, CHRDL1, CHRDL2, CHRNA1, CIDEA, CIDEC, CILP, CIMIP2B, CISH, CLEC3B, CLIC6, CLU, CNN1, CNN2, COBLL1, COL12A1, COL14A1, COL19A1, COL1A1, COL1A2, COL21A1, COL3A1, COL5A1, COL5A2, COL6A1, COL6A6, COL8A1, COL9A3, CPXM2, CRIP1, CRLF1, CSF1R, CSF3, CSRP2, CTSG, CXCL12, CXCL9, CYP1B1, DACT1, DCLK1, DGAT2, DMBT1, DPT, EBF1, ECM2, ECRG4, EFEMP1, EGR1, ENPP1, ERBB3, F10, F13A1, FABP4, FABP5, FAIM2, FAM180B, FAP, FASN, FBLN1, FBLN5, FBXO32, FDXR, FKBP5, FLNA, FNDC1, FOS, FOSB, FOXS1, FST, FSTL1, G0S2, GADD45G, GALNT16, GDF10, GDNF, GLT1D1, GPAM, GPC3, GRB14, GRK3, GSTM5, GSTT1, GUCY1A1, GYG2, GZMA, GZMH, H4C5, HBA2, HBB, HBD, HCAR3, HCST, HDC, HLA-B, HLA-DMB, HLA-DOA, HLA-DPA1, HLA-DPB1, HLA-DQA1, HLA-DQA2, HLA-DRB1, HLA-DRB3, HLA-DRB4, HLA-F, HMGCS2, HPDL, ID1, IER2, IFI44, IFI44L, IGF1, IGF2, IGFBP7, IGFN1, IGLL5, IL17B, IL33, ISLR, ITM2A, JAM2, JAML, KANK4, KCNE5, KCNK12, KIF1A, KLB, KLHL30, KLHL34, KRT19, LAMA4, LEP, LGALS12, LGALS2, LGALS7, LIPE, LOXL1, LRRC17, LSP1, LUM, LY6D, MAOA, MARCO, MATN2, MCAM, MDFI, MEST, MFAP4, MFAP5, MGP, MGST1, MIA, MKNK2, MLF1, MLXIP, MMD, MMP23B, MRAP, MSS51, MT1X, MXRA5, MYBPH, MYH11, MYH3, MYH8, MYL10, MYL4, MYL5, MYL9, MYLK, MYLK3, MYLK4, NANOS1, NCMAP, NEDD4, NHLH2, NID2, NNAT, NNMT, NPNT, NPR3, NR2F1, NT5E, NTRK2, NTRK3, OGN, OLIG1, OR7E24, PCK1, PCOLCE, PDE11A, PDE4D, PDE5A, PENK, PEX6, PFKFB3, PGPEP1L, PHGDH, PI16, PITX1, PLAAT4, PLAC9, PLEKHA2, PLEKHB1, PLIN1, PLP1, PNMA8A, PNPLA3, POSTN, PPARG, PPP1R1B, PRCP, PRKAR2B, PTGDS, PTGER3, PTPRC, PTPRD, PTPRF, PTPRS, PVALB, RARRES2, RBP4, RBP7, RELT, RERGL, RGS2, RTP2, S100A1, S100B, SAMD4A, SBSPON, SCD, SCGB1D1, SCGB1D2, SERPINH1, SH3BGR, SHD, SLC19A3, SLC1A7, SLC7A10, SLIT3, SLITRK4, SOD3, SORL1, SOX11, SPON2, SSC5D, STIMATE, STMN1, SULT1A2, SUSD2, SYNPO, TAGLN, TBC1D1, TBC1D10C, TBX1, TDO2, TENM2, TFF3, THBS4, THRSP, THY1, TMEM119, TMEM176A, TMEM176B, TMEM266, TMEM37, TNFSF10, TNFSF13B, TNNT2, TNXB, TP53I3, TPPP3, TPSAB1, TPSD1, TRARG1, TRIM63, TSPAN8, TUBB6, UBD, USP31, USP38, VIM, WNT5A

Column: pone.0077430.s011.xlsx-Hoja1-Table_S11_List_of_gene_changes_FDR_0_05_in_UCMD_vs_CMD
Caption: BP term nor KEGG pathway enriched theme (a full gene list is provided in **Table S11**)  List of gene changes FDR<0.05 in UCMD vs CMD. (XLSX)  Click here for additional data file
Genes (23): ACKR5, ARHGAP36, BTN3A2, CAPN6, CD86, DLK1, GPR179, GSTT1, HMBOX1, IFI6, KMT5C, KRTAP19-2, LRRC2, LRRD1, MYH3, PPP6R1, PROM2, PRSS36, PTN, RPA4, SPEN, SPP1, VPS18
